Source: Rummagene, which extracts columns of genes from supplementary tables. Genes are given as human symbols even where the study used another organism, and not in the table's order.

Genes (31): BPIFB1, PLEC, DCN, BGLAP, PLAAT4, NEURL3, DNAH11, MUC5AC, RGS17, GJA1, PRRT2, KLK6, CYP24A1, TRPV6, ZBTB7C, CALML5, FAM3D, IRS1, SYT12, OBP2B, ANO1, CAMK4, BAIAP2L2, C9orf152, CRISPLD1, SMPD3, CREB3L1, LFNG, EPAS1, SLC26A9, SYNC
Column: v1.xml-Table_2-Gene

Paper: PMC7415686
